Paper: PMC6631008
Gene lists read by software from the paper's tables and supplementary files (Rummagene). Names were converted to human gene symbols, whatever the organism studied; row order is not kept.

Column: pharmaceutics-11-00249.nxml--Formulation
Caption: obtained and collected over a dichloromethane stirring solution containing RSV (3.3% w/w) and PCL (**Table 1**)  Process parameters investigated in RSV-loaded microcapsules formulations (the inner and outer channel flow were both 3 mL/min), yield of the formulation process (%), and encapsulation efficiency (E.E) for every RSV formulationF1F2F3F4F5F6F7F8F9
Genes (7): F5 F2 F7 ATP5PF F9 F8 F3
